Paper: PMC12748187
Source: Rummagene, which extracts columns of genes from supplementary tables. Genes are given as human symbols even where the study used another organism, and not in the table's order.

Column: 1672-9145-2025-57-12-1953.nxml--Antibody_name
Genes (7): HSCB, HK2, YY1, HKDC1, PKM, LIAS, FDX1
